Source: Rummagene, which extracts columns of genes from supplementary tables. Genes are given as human symbols even where the study used another organism, and not in the table's order.

Genes (36): AMH ANKRD11 ANOS1 ATRX BMP7 BRAF CDC6 CDKN1C CDT1 CHD7 CHRM3 EBP FGD1 HRAS IRF6 KRAS MAP2K2 MBTPS2 MED12 MEGF8 NOTCH2 NSD1 OCRL ORC1 ORC6 POLD1 PROK2 PROKR2 PTPN11 RAB23 RAB3GAP2 RAF1 RIT1 SEMA3A SOS1 TGFBR3
Column: fendo-09-00425.nxml--Locus_name
Caption: all 44 syndromes associated with cryptorchidism connected to 60 candidate genetic loci which include **3**  Example of heterogeneity of genotype-phenotype relations in association with cryptorchidismSEMA3AANOS1CHD7PROK2PROKR2Xp22.31

Genes (5): ANOS1 CHD7 PROK2 PROKR2 SEMA3A
Column: fendo-09-00425.nxml--Locus

Paper: PMC6070605
